Paper: PMC5805517
Gene lists read by software from the paper's tables and supplementary files (Rummagene). Names were converted to human gene symbols, whatever the organism studied; row order is not kept.

Column: oncotarget-09-6814.nxml--Genes
Caption: We reported previously that OSCC cells express TLR4 and CD**1**  Distinct patterns of mRNA expression in human oral keratinocytes (KER), OSCC and DC stimulated via TLR4 (LPS), TLR2/1 (P3CSK4), or TLR4+2/1TLR stimuliMYD88NFKB1NFKB2NFKBIANFKBIL1NFRKBTICAM2TIRAPTNFCCL2IL8IL6IL1AIL1BIRAK1IRAK2
Genes (16): CCL2, CXCL8, IL1A, IL1B, IL6, IRAK1, IRAK2, MYD88, NFKB1, NFKB2, NFKBIA, NFKBIL1, NFRKB, TICAM2, TIRAP, TNF
